Source: Rummagene, which extracts columns of genes from supplementary tables. Genes are given as human symbols even where the study used another organism, and not in the table's order.

Genes (1359): AASS, ABCA1, ABCE1, ABI2, ABL1, ABL2, ACKR3, ACO1, ACO2, ACTB, ACTG1, ACTN1, ACTN4, ACTR2, ACTR3, ACVR1, ADAM17, ADAM19, ADAMTS1, ADAMTS4, ADAMTS8, ADAMTSL1, ADAMTSL3, ADAR, ADD1, ADGRE5, ADIPOR2, ADIRF, ADM, AFF4, AGAP3, AGFG1, AGO2, AHCY, AHNAK, AHR, AIDA, AK3, AKT1, ALCAM, ALDH1A3, ALKAL2, ALKBH5, ALYREF, AMD1, AMFR, AMMECR1L, AMPD3, ANGPTL2, ANKH, ANKRD10, ANKRD17, ANP32B, ANTXR1, ANTXR2, ANXA1, ANXA2, ANXA5, AOPEP, AP3S1, APEX1, APOD, APOL1, APP, ARF1, ARF3, ARF4, ARF6, ARHGAP23, ARHGDIA, ARHGEF1, ARHGEF7, ARID1A, ARID4B, ARIH1, ARL5B, ARL6IP1, ARL8B, ARPC4, ARPC5, ASAP1, ASXL1, ATF3, ATF4, ATG101, ATG13, ATN1, ATP13A3, ATP1B3, ATP2A2, ATP2B1, ATP6V0B, ATP6V0D1, ATP6V1B2, ATXN2L, AUTS2, AXL, AZIN1, B2M, B4GALT1, B4GALT5, BACH1, BAG3, BAG6, BASP1, BAZ1A, BCL2L1, BCL3, BCL6, BCL9L, BCOR, BDKRB2, BECN1, BEST1, BGN, BHLHE40, BICC1, BICD2, BIRC2, BIRC3, BIRC6, BLOC1S2, BMP1, BMP4, BMP7, BMPR2, BOD1, BPGM, BPNT2, BRAF, BRD2, BRD4, BRI3, BTBD1, BTG2, BUB3, BZW1, C11orf96, C1QTNF6, C1R, C1S, C1orf198, C1orf21, C2, C3, C6orf62, CACNA1H, CACUL1, CALM1, CALR, CALU, CANX, CAP1, CAPN2, CAPZA1, CAPZA2, CARM1, CASK, CAVIN1, CBFB, CBL, CBX4, CCAR1, CCDC102B, CCDC59, CCDC68, CCDC71L, CCDC88A, CCDC92, CCL11, CCL2, CCN1, CCN2, CCND2, CCND3, CCNI, CCNL1, CCNL2, CCT2, CD276, CD4, CD44, CD55, CD74, CD82, CD9, CDC123, CDC42EP1, CDC42EP3, CDC42EP4, CDC42SE1, CDK2AP1, CDK2AP2, CDK9, CDKN1A, CDR2, CDV3, CEBPB, CERK, CERS2, CERT1, CFD, CFL1, CH25H, CHD1, CHD2, CHIC2, CHMP1B, CHST11, CHST2, CHSY1, CIAO2B, CIZ1, CKAP4, CLIC4, CLIP1, CLIP3, CLK1, CLMP, CLSTN2, CLSTN3, CLTC, CMPK1, CNN2, CNN3, CNOT1, CNOT12, COL12A1, COL15A1, COL18A1, COL1A1, COL3A1, COL4A1, COL4A2, COL5A2, COL6A2, COL6A3, COLEC12, COQ10B, CORO1C, CPE, CPM, CPNE1, CREB3L1, CREBBP, CREG1, CRIM1, CRTAP, CRTC3, CS, CSDE1, CSF1, CSNK1D, CSNK1E, CSPP1, CSRNP1, CSRP1, CST1, CTBP1, CTDSP1, CTDSP2, CTDSPL, CTNNAL1, CTNNB1, CTSH, CTSK, CTSS, CTTN, CUL3, CUL4A, CWC25, CXCL1, CXCL12, CXCL14, CXCL2, CXCL3, CXCL8, CXXC5, CYBRD1, CYCS, CYLD, DAB2IP, DACT1, DAP, DARS1, DAZAP1, DAZAP2, DBN1, DCN, DCP1A, DCTN4, DDB1, DDIT4, DDR2, DDX17, DDX21, DDX3X, DDX5, DEDD2, DENND2B, DENND4A, DENND5A, DERL1, DHX15, DHX9, DKK3, DLC1, DLG5, DLGAP4, DMKN, DMWD, DNAAF9, DNAJA1, DNAJA4, DNAJB1, DNAJB4, DNAJB6, DNAJB9, DPY19L4, DPYSL3, DTX3, DUSP1, DUSP14, DUSP5, DVL3, DYRK1A, DYRK3, EDEM1, EDNRA, EEF1A1, EEF1B2, EEF2, EFHD2, EGLN3, EGR1, EGR2, EGR3, EI24, EIF1, EIF1AX, EIF2S3, EIF4A2, EIF4A3, EIF4B, EIF4E, EIF4G1, EIF4G2, EIF4H, EIF5A, ELF2, ELL2, ELN, ELOVL5, EMP1, EMP3, ENAM, ENHO, ENO1, ENSA, EP300, EPAS1, EPB41L1, EPN1, EPRS1, ERF, ERGIC1, ERO1A, ERRFI1, ETF1, ETS2, ETV3, ETV6, EWSR1, EZR, F2R, F2RL2, FAM120A, FAM171B, FAT1, FAT4, FAU, FBH1, FBLIM1, FBLN1, FBLN5, FBN1, FBRS, FBXL20, FBXL3, FBXO7, FERMT2, FGFR1, FHL2, FHOD3, FKBP10, FKBP4, FKBP9, FLNA, FLT1, FN1, FNTA, FOS, FOSB, FOSL2, FOXF2, FOXO3, FOXP4, FOXQ1, FRMD6, FRZB, FSCN1, FSTL1, FTO, FUNDC2, FURIN, FUS, FZD8, G3BP1, G6PC3, GABARAPL1, GADD45A, GADD45B, GADD45G, GANAB, GAS7, GATAD2A, GCLC, GDF15, GDI1, GDI2, GDNF, GEM, GGNBP2, GLIPR1, GLIS2, GLS, GLUL, GNA12, GNA13, GNAI3, GNAS, GNB1, GNG5, GOLM1, GOLM2, GORASP1, GPC1, GPC4, GPCPD1, GPI, GPX1, GPX8, GSK3A, GSPT1, GTF3C4, GUCY1A1, GUCY1B1, H1-0, H1-10, H1-2, H1-4, H2AJ, H2AX, H2AZ1, H2AZ2, H3-3A, H3-3B, H4C3, HAPLN3, HAPSTR1, HAS1, HAS2, HBP1, HCFC1, HDAC2, HDAC7, HDGF, HDLBP, HERPUD1, HEXIM1, HGF, HGSNAT, HHIP, HIC1, HIF1A, HIPK1, HIPK3, HIVEP2, HIVEP3, HK2, HLA-A, HLA-B, HLA-C, HLA-DRA, HLA-E, HMGA1, HMGN4, HNRNPA0, HNRNPA1, HNRNPA2B1, HNRNPAB, HNRNPC, HNRNPF, HNRNPH1, HNRNPK, HNRNPL, HNRNPUL1, HNRNPUL2, HS3ST3B1, HS6ST1, HSP90AA1, HSP90AB1, HSPA1A, HSPA1B, HSPA4, HSPA5, HSPA8, HSPB1, HSPB8, HSPD1, HSPG2, HSPH1, HTRA1, HTRA3, HYCC1, ICAM1, ICAM4, ID1, ID2, ID3, ID4, IER2, IER3, IER5, IFI16, IFI27, IFITM3, IFNGR2, IFRD1, IGDCC4, IGFBP3, IGFBP4, IGFBP5, IGFBP7, IL32, IL4R, IL6ST, ILF2, ILF3, ILRUN, INHBA, INSIG1, INTS6, IPO7, IQGAP1, IRF1, IRF2BP2, IRF8, IRS1, IRS2, ISG20L2, ITGA5, ITGAV, ITGB5, ITIH5, ITPR1, ITPRID2, ITPRIP, JCHAIN, JDP2, JMJD1C, JMJD6, JMY, JUNB, JUND, KBTBD2, KCMF1, KCTD10, KCTD12, KCTD9, KDELR2, KDELR3, KDM2A, KDM5C, KDM6B, KDSR, KHDRBS1, KHDRBS3, KHSRP, KIAA0930, KIAA1217, KIAA1755, KIF3B, KIF5B, KIRREL1, KITLG, KLF10, KLF16, KLF2, KLF4, KLF5, KLF6, KLF9, KLHL15, KLHL21, KLHL29, KLHL42, KMT2D, KMT5A, KPNA1, KPNA3, KPNA4, KPNB1, KRAS, LACTB, LAMP1, LAMP2, LARP1, LARS1, LASP1, LATS2, LBH, LCP2, LDHA, LDLR, LEF1, LENG8, LGALS1, LGALS8, LIX1L, LMNA, LRP1, LRP5, LRPPRC, LRRC59, LRRC8A, LSAMP, LTBP2, LUC7L, LUC7L2, LUZP1, LY6E, LYZ, MACROH2A1, MAF, MAFF, MAFG, MAFK, MAMDC2, MAN1C1, MAN2A1, MAP1B, MAP1LC3B, MAP2K3, MAP3K2, MAP3K20, MAP4K4, MAP7D1, MAPK6, MAPKAPK2, MAPRE1, MAPRE2, MARCHF6, MARCHF7, MARCKS, MARCKSL1, MARK2, MARVELD1, MAT2A, MATR3, MAX, MAZ, MBD6, MBOAT1, MCL1, MDK, MED13, MEF2D, MEST, METAP1, METAP2, METTL9, MEX3D, MFAP2, MFGE8, MGAT1, MGAT5, MGLL, MICOS10, MIDEAS, MIDN, MKNK2, MLF2, MLLT1, MLXIP, MMGT1, MMP14, MMP2, MOB1A, MORF4L2, MOXD1, MPRIP, MRFAP1, MRPS6, MSANTD3, MSC, MSL1, MSN, MSRB3, MT-ATP6, MT-ATP8, MT-CO1, MT-CO3, MT-CYB, MT-ND1, MT-ND2, MT-ND3, MT-ND6, MTA1, MTA2, MTCH1, MTCL2, MTDH, MTPN, MTSS2, MXRA5, MXRA7, MYADM, MYC, MYH11, MYH9, MYL9, MYLIP, MYLK, MYO10, MYO1B, MYO1E, MZB1, NAA15, NAA50, NAB2, NAMPT, NAP1L1, NARS1, NASP, NCAM1, NCBP3, NCK2, NCKAP1, NCKAP5L, NCOA7, NCOR2, NDRG1, NDUFA13, NECAP2, NECTIN2, NFASC, NFAT5, NFIC, NFIL3, NFIX, NFKBIA, NFKBIB, NFKBIZ, NIBAN2, NID1, NINJ1, NLGN2, NME1, NNMT, NOA1, NOLC1, NONO, NOTCH3, NPEPPS, NR2F2, NR4A1, NR4A2, NR4A3, NRBP1, NTMT1, NUAK1, NUCB1, NUCB2, NUFIP2, NUMBL, NUP153, NUP50, NUP58, NUP98, NXF1, NXN, OAT, OAZ1, OGA, OPA1, ORMDL3, OS9, OSER1, OSMR, OTULIN, OXA1L, P4HB, PABPC4, PABPN1, PAG1, PALM2AKAP2, PANX1, PAPSS2, PATL1, PCBP2, PCF11, PCGF3, PCNP, PCNX1, PDGFD, PDGFRB, PDIA3, PDLIM5, PDPN, PDZD2, PEA15, PER1, PER2, PFDN2, PFKFB3, PGAM1, PGD, PGF, PHC1, PHC2, PHC3, PHF13, PHF2, PHF21A, PHGR1, PHLDA1, PHLDA2, PIAS3, PICALM, PIGR, PIGS, PIM1, PIM3, PIP5K1A, PITPNA, PITX1, PKD2, PKIG, PKM, PLAAT4, PLAU, PLAUR, PLD3, PLEK, PLEKHB2, PLEKHM2, PLIN2, PLIN3, PLS3, PLSCR4, PLTP, PLXDC1, PLXDC2, PMAIP1, PMEPA1, PNP, PNPLA2, PNPLA8, POFUT2, POFUT4, POGLUT3, POMP, POSTN, PPIA, PPIF, PPM1A, PPM1D, PPM1K, PPP1CC, PPP1R10, PPP1R15A, PPP1R15B, PPP1R18, PPP2CA, PPP2R5E, PPP3CA, PPP3CB, PPP4R1, PPP4R3A, PPP4R3B, PPRC1, PPTC7, PRCC, PRDM1, PRICKLE2, PRKAR1A, PRNP, PRPF38B, PRSS2, PSAP, PSMA7, PSMD11, PSMD4, PSME3, PSME4, PTBP1, PTBP3, PTCH1, PTGDS, PTGIS, PTGS2, PTMS, PTN, PTP4A2, PUM1, PURB, PWWP3A, PXDC1, PXDN, PYGO1, QARS1, QKI, QRICH1, RAB11B, RAB1A, RAB1B, RAB21, RAB29, RAB31, RAB5B, RAB6A, RAB7A, RAF1, RAI1, RAI14, RAN, RANBP9, RAPH1, RARA, RASA3, RASSF3, RB1CC1, RBBP6, RBIS, RBM25, RBM3, RBM39, RBMS1, RBP4, RCAN1, RCC2, RCN1, RCN3, RDH10, RDH11, REL, RELA, RFTN1, RGCC, RGS10, RGS16, RGS2, RGS5, RHBDD2, RHBDF1, RHEB, RHOA, RHOB, RHOQ, RIPK1, RLF, RND3, RNF10, RNF103, RNF187, RNF41, RO60, ROCK1, RORA, RPL10A, RPL13, RPL18, RPL18A, RPL23, RPL23A, RPL29, RPL3, RPL34, RPL4, RPL41, RPLP0, RPLP1, RPS13, RPS15, RPS18, RPS20, RPS24, RPS26, RPS27, RPS27A, RPS4X, RPS5, RPS6, RPS6KA3, RPS8, RRAD, RTN3, RUNX1, RUNX1T1, RUSC1, RXRA, RYBP, S1PR3, SAE1, SAMD4B, SAP18, SARS1, SAT1, SAV1, SCAF4, SCAND1, SCARB2, SCD, SCD5, SDC2, SDCBP, SEC23A, SEC24A, SEC24D, SEPTIN10, SEPTIN11, SEPTIN2, SEPTIN7, SEPTIN8, SEPTIN9, SERPINE1, SERPINF1, SERPING1, SERPINH1, SERTAD1, SERTAD2, SET, SETBP1, SF1, SFPQ, SGIP1, SGK1, SGPL1, SH3BGRL3, SH3BP4, SH3GL1, SH3PXD2B, SH3RF3, SHC1, SHFL, SHLD2, SIAH1, SIRT1, SKI, SKIL, SLAIN2, SLC12A2, SLC16A1, SLC19A2, SLC20A1, SLC25A25, SLC25A3, SLC25A33, SLC25A44, SLC25A46, SLC2A3, SLC30A1, SLC35F5, SLC38A2, SLC39A14, SLC39A7, SLC3A2, SLC46A3, SLC4A2, SLC66A3, SLC6A6, SLC71A2, SLC8A1, SLC9A1, SLFN11, SLITRK6, SMAD2, SMAD3, SMAD7, SMG7, SMIM3, SMOC2, SND1, SNED1, SNRNP70, SOBP, SOCS3, SOD2, SOD3, SORBS3, SORCS2, SOS2, SOX9, SP1, SPARC, SPARCL1, SPEN, SPG21, SPIN1, SPON2, SPRED2, SPRY2, SPRY4, SPSB1, SPTAN1, SPTBN1, SPTY2D1, SQSTM1, SREBF1, SREBF2, SREK1, SRF, SRPRB, SRRT, SRSF11, SRSF2, SRSF3, SRSF7, SS18, SSBP3, SSH1, SSR3, ST3GAL1, ST7, STARD13, STAT3, STAU1, STING1, STIP1, STK24, STK3, STMN2, STOM, STRN4, STT3B, STX12, SULF1, SULF2, SUMO3, SUN2, SURF4, SUSD6, SYDE1, SYNCRIP, TAF13, TAF1D, TAGLN, TAGLN2, TAP1, TAPBP, TARDBP, TARS1, TASOR, TASOR2, TBC1D10B, TBC1D15, TBC1D9B, TCAF1, TCF4, TCF7L1, TCP1, TEAD1, TEAD2, TEAD3, TENT5A, TFRC, TGFBR2, TGIF1, TGM2, THBS1, THBS2, THY1, TIMP2, TIMP3, TIPARP, TLE5, TM9SF3, TMED10, TMED2, TMEM158, TMEM167B, TMEM176B, TMEM183A, TMEM184B, TMEM200A, TMEM248, TMEM259, TMEM70, TMEM87A, TMEM9B, TMSB4X, TMTC1, TMX3, TNFAIP2, TNFAIP3, TNFAIP8, TNFRSF10B, TNFRSF10D, TNFRSF12A, TNFSF15, TNPO1, TNPO2, TNS1, TOB1, TOB2, TOP1, TOR1AIP1, TP53BP1, TPI1, TPM2, TPM3, TPP1, TPST2, TPT1, TRA2B, TRAK1, TRAM1, TRAPPC12, TRERF1, TRIB1, TRIB2, TRIM28, TRIM8, TRIO, TRIOBP, TRIP10, TRIR, TSC22D1, TSC22D2, TSKU, TSPAN33, TSPYL2, TTC17, TUBA1B, TUBA1C, TUBB, TUBB2A, TUBB4B, TUFM, TUT4, TUT7, TWF1, TWSG1, TXLNG, TXNDC15, TXNIP, TYK2, U2AF2, UBA1, UBALD2, UBC, UBE2A, UBE2D2, UBE2D3, UBE2G1, UBE2H, UBE2J1, UBE2Q1, UBE2R2, UBE2S, UBE2Z, UBP1, UBQLN2, UBR1, UBTD2, UBXN6, UCK2, UFM1, UGCG, UGDH, UGGT1, UHMK1, ULK1, UNC5B, UQCR11, USP12, USP22, USP47, VAPA, VASN, VASP, VCL, VEGFA, VEGFB, VIM, VKORC1L1, VMP1, VPS13B, VPS4A, VSTM2A, VTA1, WAC, WARS1, WDR26, WDR45, WDR45B, WDR6, WDR82, WDR83OS, WEE1, WIPF1, WNK1, WSB1, WSB2, WTAP, WWC2, WWC3, XBP1, XPOT, YAP1, YBX1, YBX3, YIF1A, YPEL5, YTHDF1, YTHDF3, YWHAE, YWHAG, YWHAH, YWHAQ, YWHAZ, ZBTB10, ZBTB11, ZBTB2, ZBTB21, ZBTB4, ZBTB44, ZBTB46, ZBTB7A, ZC3H12A, ZC3HAV1, ZCCHC24, ZDHHC5, ZFAND5, ZFHX3, ZFP36, ZFP36L1, ZFP91, ZG16, ZMAT3, ZMIZ1, ZMYND11, ZNF362, ZNF385A, ZNF532, ZNF703, ZRANB1, ZYX
Column: 42003_2022_4298_MOESM8_ESM.xlsx-CXCL14pVSTM2A-gene
Caption: b, Supplementary Data 3, 4. The dominant populations of cancer-related myofibroblasts and fibroblasts include RGS**5**  Supplementary Data 5

Genes (21): ABI3BP, CLIC1, COL1A2, COL5A2, CTSC, CTSK, CXCL12, DKK3, GPX3, HIF1A, INHBA, LUM, MT-ATP6, MT-CYB, MT-ND4, PHLDA1, PLAU, PLOD2, PMEPA1, THY1, TXNIP
Column: 42003_2022_4298_MOESM8_ESM.xlsx-CXCL14pINHBA-gene
Caption: b, Supplementary Data 3, 4. The dominant populations of cancer-related myofibroblasts and fibroblasts include RGS**5**  Supplementary Data 5

Genes (568): A2M, ABCA8, ABI3BP, ACKR3, ACTB, ACTG1, ACTN1, ACTN4, ACTR3, ADAM19, ADAM9, ADAMTS5, ADAMTS7, ADAMTS8, ADAMTS9, ADH1B, ADIRF, AGA, AGT, AKAP12, ALCAM, ALDH1A3, ALDH3B1, ALKAL1, AMOTL2, ANGPTL2, ANOS1, APCDD1, APOL1, APP, ARF4, ARF6, ARHGAP28, ARL5B, ARPC2, ASAP1, ATF3, ATP2A2, ATP5F1E, ATP6V0B, ATP6V0D1, ATP6V1F, B2M, B4GALT1, B4GALT5, BASP1, BAX, BAZ1A, BCAR1, BCHE, BCL2L1, BCL3, BDKRB1, BGN, BHLHE40, BMP1, BMP2, BMP5, BMP7, BMP8A, C11orf96, C1QTNF6, C1R, C1S, C1orf198, C2, C3, CADM1, CADM3, CALD1, CALR, CALU, CAPN6, CARD16, CAV1, CAV2, CAVIN1, CBX4, CCL11, CCL2, CCN1, CCND2, CD4, CD44, CD55, CD63, CD74, CD82, CDC42EP1, CDC42EP4, CDH11, CDH13, CDH3, CDKN1A, CDV3, CEBPB, CERS2, CFD, CFL1, CH25H, CHIC2, CLEC11A, CMIP, CMTM6, CNBP, CNN2, CNN3, COL11A1, COL12A1, COL13A1, COL15A1, COL1A1, COL1A2, COL27A1, COL4A1, COL6A3, COL8A1, COL9A1, COQ10B, COTL1, CREB3L1, CRIM1, CRISPLD2, CRTAP, CSF1, CSRNP1, CST3, CTDSPL, CTHRC1, CTSA, CTSC, CTSD, CTSF, CTSH, CTSK, CTSO, CTSS, CXCL1, CXCL14, CXCL16, CXCL2, CXCL3, CXCL8, CYBRD1, CYGB, DCBLD1, DDX21, DIO2, DKK3, DLC1, DLL1, DNAJA1, DRAM1, DSTN, DUSP14, DUSP5, DYRK3, ECM1, EDNRB, EEF1A1, EFEMP2, EGFL6, EIF6, EMID1, EMP1, ENC1, EPAS1, ERAP2, ERRFI1, ETF1, ETS1, ETS2, F2R, F3, FAM107A, FAM117A, FAM20C, FARP1, FBLIM1, FBLN5, FBN1, FHL2, FIBIN, FKBP10, FKBP5, FLOT1, FMO3, FN1, FOS, FOXP4, FRMD6, FRY, FRZB, FSTL1, FXR2, FZD8, GABARAPL1, GADD45A, GADD45B, GALNS, GAS6, GAS7, GBP1, GDF15, GEM, GJA1, GLIS2, GLT8D2, GPC4, GPC6, GPM6B, GPR176, GRN, GSN, H1-0, H3-3B, HAPLN3, HDGF, HEXB, HLA-A, HLA-DPA1, HLA-DRA, HLA-DRB1, HLA-DRB5, HLA-E, HLA-F, HSP90AA1, HSP90AB1, HSP90B1, HSPA5, HSPA8, HSPB6, HSPB8, HSPH1, HTRA1, ICAM1, ICAM4, ID3, IER3, IFI6, IFITM2, IFITM3, IFNGR2, IGDCC4, IGFBP5, IGFBP7, IL15RA, IL1R1, IL32, IL7R, INHBA, IRF1, IRF8, ITGA11, ITGAV, ITGB1, ITGB5, ITM2A, JCHAIN, JUND, KAZN, KBTBD2, KCNJ3, KCNMA1, KCTD12, KIF1C, KIRREL1, KLF10, KLHL21, LACTB, LAP3, LASP1, LATS2, LBH, LDHA, LDLR, LEF1, LGALS3BP, LGI2, LHFPL6, LIMA1, LMCD1, LMOD1, LOXL2, LRRC32, LSAMP, LTBP2, LUM, LUZP1, LYZ, MAF, MAFF, MAFK, MAGED1, MAMDC2, MAN2A1, MANF, MAP1B, MAP1LC3B, MAP3K8, MAP7D1, MAPKAPK2, MARCKSL1, MCAM, MCL1, MDK, MEST, MFAP2, MFAP5, MFGE8, MFHAS1, MIDN, MMP11, MMP2, MOXD1, MPZL1, MRPS6, MSC, MT-ATP6, MT-ATP8, MT-CYB, MT-ND4, MT-ND4L, MT-ND5, MYH10, MYH11, MYH9, MYL12A, MYO10, MYO1E, MYOCD, NAMPT, NAP1L1, NCOA7, NCOR2, NDNF, NDRG1, NECTIN2, NEDD9, NFASC, NFIL3, NFKBIA, NFKBIE, NFKBIZ, NIBAN2, NID1, NNMT, NOLC1, NPNT, NR4A1, NR4A3, NSG1, NTRK3, NUCB1, OAF, OAZ2, OS9, OSGIN2, OSMR, OSR1, P2RY14, P4HB, PAG1, PALM2AKAP2, PANX1, PAPPA, PAPSS2, PARVA, PCBD1, PCDH18, PCGF2, PCOLCE, PDE4B, PDGFC, PDGFRA, PDIA4, PDIA6, PDK4, PDLIM1, PDPN, PEA15, PFKFB3, PFN1, PFN2, PGF, PGK1, PHF13, PHLDA1, PHLDA2, PIM1, PIM3, PKIG, PLAAT3, PLAAT4, PLAT, PLAU, PLAUR, PLD3, PLOD2, PLOD3, PLPP1, PLPP5, PLXDC2, PMAIP1, PMEPA1, PODN, POGLUT2, POSTN, PPIA, PPIF, PPP1R15A, PPP1R15B, PPP1R18, PPP3CA, PRDM1, PRDX4, PRIMA1, PROCR, PROM1, PTP4A2, PTPN14, QSOX1, RAB29, RAB7A, RAN, RARRES2, RBBP6, RCAN2, RCSD1, RFTN1, RGS16, RGS2, RND3, ROBO2, RPL10A, RPL31, RPL34, RPN2, RPS20, RPS4X, RPS8, RRAD, RUNX1, S100A11, S100A4, S100A6, S1PR3, SCD, SCN3A, SEC61B, SEC61G, SELENOP, SEMA3D, SEPTIN11, SEPTIN8, SERINC3, SERPINE2, SERPINF1, SERPINH1, SF1, SH3BGRL3, SH3RF3, SKI, SLC16A1, SLC1A4, SLC1A5, SLC25A25, SLC2A3, SLC38A2, SLC3A2, SLC46A3, SLC6A6, SMAD7, SMPDL3A, SNAI2, SNTB2, SOCS3, SOD2, SOD3, SOSTDC1, SOX6, SPARC, SPON2, SPRY4, SPSB1, SRSF5, SSR3, ST3GAL1, STING1, SUSD6, SVEP1, SYT10, SYTL2, TAC3, TAF1D, TAGLN, TAGLN2, TAP1, TCEAL4, TCEAL9, TEAD1, TENT5A, TGFBI, TGFBR3, TGIF1, THBS1, THBS2, THY1, TIMP1, TLE5, TLK1, TMED9, TMEM158, TMEM176A, TMEM176B, TMEM47, TMEM65, TMEM98, TMT1A, TNC, TNFAIP2, TNFAIP3, TNFRSF10B, TNFRSF10D, TNFRSF12A, TNFSF11, TNS3, TOMM7, TOP1, TPM3, TPM4, TPST1, TPT1, TRAF4, TRAM1, TRIB1, TRIM8, TRIR, TRPA1, TSC22D2, TSC22D3, TSKU, TSPAN11, TSPAN33, TTLL7, TUSC3, TXNIP, UCK2, UGCG, UNC5B, VASN, VAT1L, VCAM1, VEGFA, WARS1, WFDC1, WLS, WNK1, WNT4, WNT5A, WWC2, XBP1, YWHAG, ZBTB16, ZBTB2, ZBTB21, ZC3H12A, ZMAT3
Column: 42003_2022_4298_MOESM8_ESM.xlsx-CXCL14pHHIP-gene
Caption: b, Supplementary Data 3, 4. The dominant populations of cancer-related myofibroblasts and fibroblasts include RGS**5**  Supplementary Data 5

Genes (176): ADGRF5, ADIRF, AKAP1, ALCAM, ANGPT2, ANGPTL1, ARHGDIB, B2M, BMP1, CALD1, CASQ2, CD276, CDH11, CLU, COL14A1, COL18A1, COL1A1, COL1A2, COL27A1, COL3A1, COL4A1, COL4A2, COL5A1, COL5A2, COL5A3, COXFA4, COXFA4L2, CPED1, CSPG4, CXCL12, DPYSL3, DSTN, ECRG4, EPAS1, ETS1, F2R, FABP4, FKBP5, FOXF1, FRZB, FSTL1, GALNT16, GBP4, GPX3, HEYL, HLA-A, HSPB6, ID1, ID3, IFI27, IFITM2, IFITM3, IGFBP5, IGFBP7, IRS2, ISG15, ITGA1, ITGA4, ITGA8, ITIH5, KCNAB1, KCNMA1, KCTD15, KIF5C, LAMA4, LAMB1, LASP1, LBH, LDOC1, LGALS3BP, LHFPL6, LIMS1, LMNA, LOXL2, MARCKS, MCAM, MERTK, MFAP4, MGP, MT-ATP6, MT-CO1, MT-CO2, MT-CYB, MT-ND1, MT-ND2, MT-ND3, MT-ND4, MT-ND4L, MT-ND5, MT1A, MT1E, MT1M, MT1X, MT2A, MTHFD2, MXRA5, MXRA8, MYADM, MYH11, MYH9, MYL12A, NET1, NFIB, NFIX, NIBAN1, NID1, NOTCH3, NPNT, NREP, NRGN, NTRK2, NTRK3, OLFML2A, OLFML2B, PARD6G, PDIA3, PDK4, PEAK1, PGM5, PHLDA1, PLCB1, PLCB4, PLN, PLPP3, PLXDC1, PPP1CB, PRNP, PRSS23, PTMA, RAB31, RBPMS2, RCAN2, REEP1, RERGL, RFTN1, RGCC, RGS5, RHOB, RPL41, RUNX1, S100A11, S100A4, SCN3A, SDC2, SEMA5A, SET, SLC25A4, SLC38A1, SLC7A2, SNCG, SORBS2, SPARC, SPARCL1, SPEG, SPON2, SRL, SUSD5, TAGLN2, TES, TGFBR3, THY1, TIMP1, TIMP3, TMEM38B, TMEM51, TMSB10, TMT1A, TNS1, TNS3, TPM4, TPPP3, TRIB2, TXNIP, UACA, ZBTB16, ZFP36
Column: 42003_2022_4298_MOESM8_ESM.xlsx-RGS5pCD36neg-gene
Caption: b, Supplementary Data 3, 4. The dominant populations of cancer-related myofibroblasts and fibroblasts include RGS**5**  Supplementary Data 5

Genes (978): ABCA8, ABCG2, ABL2, ACAN, ACKR3, ACOT9, ACP5, ACTG1, ACTN1, ACTR2, ACTR3, ADAM9, ADAMDEC1, ADAMTS12, ADAMTS2, ADAP2, ADD1, ADGRA2, AFAP1L2, AGPAT5, AGRN, AGTR1, AHDC1, AHR, AIDA, AKT1, AKT2, AKT3, ALCAM, ALDH1A1, ALKBH7, ANGPT2, ANKRD10, ANKRD28, ANO1, ANOS1, ANP32A, ANP32B, ANTXR1, ANXA6, AP2S1, AP3S1, APOBEC3C, APP, ARCN1, ARF1, ARF3, ARF4, ARF6, ARHGAP24, ARHGAP26, ARHGDIA, ARHGEF12, ARHGEF17, ARIH2, ARL4A, ARPC2, ARPC3, ARPC4, ASPN, ATP10D, ATP1A1, ATP1B1, ATP1B3, ATP2A2, ATP2B4, ATP5F1E, ATP5MC2, ATP5MF, ATP5PB, ATP6V0B, ATP6V0D1, ATP6V0E1, ATP6V1D, ATP6V1F, ATP6V1G1, ATXN7L3, AVPR1A, AXL, AZIN1, B2M, B4GALT1, BACE1, BANF1, BASP1, BAX, BAZ1A, BCAR1, BCL2L1, BCL9L, BECN1, BEX3, BGN, BHLHE22, BHLHE40, BLOC1S2, BLTP3B, BMP1, BMP8A, BMPR2, BPNT2, BRI3, BRK1, BTN3A2, C11orf96, C1QTNF6, C1orf54, CACNA1C, CACNA1H, CACUL1, CADPS2, CALD1, CALR, CALU, CAMSAP2, CAND1, CAP1, CAPN1, CAPNS1, CARD16, CARHSP1, CASP4, CAVIN3, CCDC102B, CCDC3, CCDC68, CCDC74A, CCDC86, CCL2, CCND2, CCNI, CCT5, CCT6A, CCT8, CD248, CD276, CD36, CD4, CD55, CD74, CDC42, CDC42EP1, CDH11, CDK2AP1, CDKL5, CDYL, CEBPD, CENPB, CERCAM, CFL1, CHMP1B, CHN1, CHP1, CHST11, CHST14, CHST2, CHST3, CHSY1, CKAP4, CLIC1, CLINT1, CLIP2, CLTA, CLTC, CMPK1, CMTM6, CNDP2, CNIH4, CNNM2, CNOT12, CNPY3, CNTNAP1, COA4, COL12A1, COL18A1, COL1A1, COL1A2, COL3A1, COL4A1, COL4A2, COL5A1, COL5A2, COL6A1, COL6A2, COLGALT1, COPA, COPS6, COPS9, COPZ1, COQ10B, CORO1B, CORO1C, COTL1, COX5A, COXFA4L2, CPE, CPNE2, CREM, CRIP2, CRMP1, CRTAP, CSNK1E, CSPG4, CSRP2, CSTB, CTBP1, CTBP2, CTDNEP1, CTDSP1, CTNNAL1, CTSB, CUTA, CXCL12, CXCL14, CXCL2, CXCL8, CXXC5, CYGB, CYSTM1, DACT3, DAP, DARS1, DBI, DBN1, DCAF7, DCLK3, DCTN1, DDA1, DDB1, DDX24, DEDD2, DENND2B, DERL1, DKK3, DNAJA1, DNAJB1, DNM2, DOCK6, DOK6, DR1, DRAM1, DTX4, DUSP14, DVL3, DYNC1LI1, DYNLL1, DYNLT1, DYRK3, ECE1, ECM1, EEF1A1, EEF2, EFEMP2, EFHD2, EGFL6, EI24, EIF2S3, EIF3E, EIF3H, EIF3K, EIF4E, EIF4EBP2, EIF4G2, EIF5A, ELK1, EMC10, EMC6, EMC7, EMP1, ENC1, ENG, ENO1, ENSA, ENTPD1, ENTPD7, ENY2, EPAS1, EPB41L1, EPB41L2, EPC2, ERAP2, ERBIN, ESD, ETF1, ETS1, ETV3, ETV6, F2R, F3, FABP4, FABP5, FAM114A1, FAM234A, FAM32A, FARP1, FAT1, FBLIM1, FBN1, FBXO7, FEZ1, FGD5, FGFR1, FHL2, FHL5, FHOD1, FIBP, FJX1, FKBP10, FKBP1A, FKBP4, FLT1, FMNL3, FN1, FNDC1, FOXF1, FOXK1, FRMD3, FRZB, FSTL1, FTL, FUCA2, FURIN, FXR1, GALNT2, GAPDH, GAS6, GATAD2A, GBP4, GDF11, GDI2, GEM, GLIS2, GLRX, GLUD1, GMFG, GNAI2, GNAS, GNB1, GOLIM4, GORASP2, GPCPD1, GPR4, GPX8, GRAMD1A, GRK2, GRN, GSPT1, GSTK1, GSTO1, H3-3A, H3-3B, HAAO, HAPSTR1, HBEGF, HCFC1R1, HDGF, HDLBP, HECA, HEG1, HEY2, HEYL, HGF, HIF1A, HIGD1B, HIP1, HLA-A, HLA-B, HLA-C, HLA-DPA1, HLA-DRA, HLA-DRB1, HLA-E, HLA-F, HMGN4, HNRNPC, HNRNPL, HNRNPUL1, HOXB2, HOXB5, HSD11B2, HSP90AA1, HSP90AB1, HSPA1A, HSPA1B, HSPA5, HSPA8, HSPB1, HSPB8, HSPH1, HTRA3, ID1, ID3, IDH2, IER3, IFI27, IFIT3, IFNGR2, IGBP1, IGFBP3, IGFBP5, IKBIP, IL1R1, ILK, ING1, INHBA, INPPL1, IPO7, IPO9, IQGAP1, IRAG1, IRF2BP2, ISG15, ITGA1, ITGA3, ITGA4, ITGA5, ITGA8, ITGAV, ITGB1, ITGB3, ITIH5, ITPKB, ITPR2, ITPRIPL2, JCHAIN, JPH2, KCNE4, KCNS3, KCTD10, KCTD12, KCTD15, KDELR1, KIF1C, KIRREL1, KLF6, KLHL21, KPNB1, LAMB1, LAMC3, LAP3, LCP2, LDB2, LDHA, LDHB, LGALS1, LGALS3BP, LGI4, LHFPL2, LHFPL6, LIMA1, LIMD2, LIMS1, LINGO1, LMNA, LMO7, LMOD1, LOX, LOXL2, LPL, LRRC32, LRRC59, LRRC8A, LRRFIP1, LSM12, LTBR, LURAP1L, LUZP1, LYST, LYZ, MAB21L2, MACF1, MACROH2A1, MAFK, MAGED1, MAGED2, MAN2A1, MAP1LC3B, MAP2K3, MAP3K7CL, MAP4, MAP4K4, MAP7D1, MAPK3, MAPK6, MAPKAPK2, MAPRE2, MARCKS, MARCKSL1, MAZ, MBD2, MCAM, MCRIP1, MDFIC, MDM2, MEF2D, MEIS1, MEIS3, MEST, METTL9, MFAP4, MICAL2, MIMS2, MINK1, MLEC, MLLT1, MMP11, MMP14, MMP16, MRPL32, MRPL41, MRPL51, MRPS10, MRPS2, MRPS6, MSANTD3, MSN, MSRB2, MT-ATP6, MT-ATP8, MT-CO2, MT-CYB, MT-ND1, MT-ND2, MT-ND3, MT-ND4, MT-ND4L, MT-ND5, MT-ND6, MT1A, MT1E, MT2A, MTA1, MTCH1, MTCL2, MTSS2, MXRA5, MXRA8, MYD88, MYDGF, MYH11, MYH9, MYL12A, MYL12B, MYL6, MYO1E, MYO6, MYOF, NAP1L1, NAV1, NDUFB2, NDUFS5, NECTIN2, NEDD8, NEK9, NFIB, NFIC, NFKBIA, NIBAN2, NID1, NID2, NKX2-3, NMD3, NME4, NONO, NOTCH1, NPM1, NPNT, NR2F1, NR2F2, NR4A1, NR4A2, NRARP, NRBP1, NREP, NTM, NUCB1, NUP62, NUTF2, NXN, OAF, OAS2, OAS3, OLFML2A, OLFML2B, OPTN, OR51E1, OR51E2, OSBPL9, OST4, OSTC, OSTF1, P3H1, P4HB, PACS1, PAFAH1B2, PAK1, PALD1, PALM2AKAP2, PAM, PAMR1, PCBP1, PCDH18, PCGF2, PDE1C, PDGFA, PDGFRB, PDIA4, PDK4, PDLIM1, PDLIM5, PEA15, PEAK1, PELO, PFKFB3, PFN1, PGAM1, PGD, PGF, PHACTR2, PHB2, PHC2, PHGR1, PHLDA1, PHLDA2, PIGR, PIM3, PIP4K2A, PKIG, PKM, PLAT, PLAU, PLCB4, PLEKHB2, PLEKHH3, PLEKHO1, PLIN3, PLK2, PLK3, PLOD2, PLP2, PLPP3, PLXDC1, PLXNA1, PLXNB2, PMAIP1, PML, POLR1F, POMP, POSTN, PPA1, PPDPF, PPIA, PPP1CA, PPP1R14B, PPP1R15A, PPP1R18, PPP2CA, PPP3CB, PPP3CC, PRDX5, PRELP, PRKAR1A, PRKAR2B, PRKCD, PRKG1, PROCR, PRR13, PRSS23, PSAP, PSENEN, PSMA3, PSMA4, PSMA5, PSMB4, PSMB6, PSMB9, PSMC4, PSMD1, PSME3, PTBP1, PTBP3, PTDSS1, PTGFRN, PTMA, PTMS, PTP4A3, PTPA, PTPRE, PTPRG, PXDN, QARS1, QPRT, RAB11B, RAB13, RAB31, RAB5A, RAB5C, RAB6B, RAB7A, RAC1, RACK1, RAD23B, RAN, RANBP9, RAP1B, RAPGEF2, RASD2, RASSF1, RASSF3, RBMS2, RBP1, RBPMS, RCC2, RCSD1, RFLNB, RFTN1, RGS10, RGS5, RGS7BP, RHOA, RHOB, RHOC, RHOQ, RILPL2, RIPOR1, RIT1, RNF11, RNF152, RNF24, RNF5, RPL12, RPL23, RPL28, RPL29, RPL36AL, RPL39, RPL41, RPS13, RPS15A, RPS2, RPS20, RPS21, RPS24, RPS4X, RPS5, RPSA, RRAS, RTN3, RTN4, RTRAF, RUNX1, RYBP, S100A11, S1PR5, SALL1, SAMD1, SAMD4B, SARS1, SBDS, SBNO1, SCYL2, SDC2, SDC4, SEC11A, SEC23A, SEC24D, SEC31A, SEPTIN11, SEPTIN2, SEPTIN4, SEPTIN7, SEPTIN9, SERF2, SERINC3, SERINC5, SERPINB6, SERPINH1, SERPINI1, SESN3, SET, SF3B2, SF3B3, SF3B4, SF3B5, SF3B6, SGCA, SGIP1, SGK1, SH2B3, SH3BGRL, SH3BGRL3, SH3GL1, SH3GLB1, SH3PXD2A, SHC1, SHISA5, SHLD2, SKI, SKIL, SLC25A3, SLC25A33, SLC25A39, SLC31A1, SLC35F1, SLC39A6, SLC3A2, SLC44A2, SLC5A3, SLC75A1, SLC7A2, SLC8A1, SLFN5, SLIRP, SMAD7, SMARCB1, SMC4, SMTN, SNAI1, SNAI2, SND1, SNRPB, SNRPC, SNRPD1, SNX17, SNX6, SOCS2, SPARC, SPARCL1, SPATS2L, SPIN1, SPON2, SPRY4, SQSTM1, SRC, SRP19, SSR3, SSRP1, ST3GAL1, ST3GAL2, STARD4, STAT1, STAT6, STAU1, STEAP4, STK38L, STK40, STMP1, STOM, STRAP, SULF1, SUMO2, SURF4, SUSD2, SUSD6, SYDE1, SYNGAP1, SYNM, SYNPO2, TAF13, TAP1, TAPBP, TARS1, TAX1BP3, TBC1D2B, TBCA, TBX2, TBX3, TCAF1, TCF21, TCF7L1, TCP1, TCTA, TGFB1I1, TGFB2, TGFBR3, THBS4, THY1, TIMM17A, TIMM8B, TIMP1, TIMP2, TIMP3, TLE5, TM4SF1, TMED3, TMEM127, TMEM132A, TMEM158, TMEM176A, TMEM176B, TMEM184B, TMEM204, TMEM219, TMEM258, TMEM98, TMSB10, TMSB4X, TMT1A, TMX3, TNC, TNFAIP1, TNFAIP3, TNFRSF10B, TNFRSF12A, TNFSF15, TNIP1, TNS3, TOR1A, TPM3, TPM4, TPPP3, TPT1, TRAF4, TRIM22, TRIM28, TRIM8, TRIP6, TRIR, TRMT112, TSEN34, TSPAN15, TSPAN33, TSPO, TSR3, TUBB, TWSG1, TXNIP, UACA, UBA1, UBE2A, UBE2D3, UBE2E3, UBE2G1, UBE2N, UBE2Q1, UBE2R2, UBE2Z, UFC1, UGCG, UNC5B, UQCR10, UQCRH, UQCRQ, URM1, USP13, UTP11, UXT, VAMP5, VASN, VASP, VAT1, VIM, VMP1, VPS25, WAC, WDR1, WDR26, WFDC1, WIPI1, WSB2, XRCC6, YBX1, YIPF3, YPEL2, YTHDF3, YWHAE, YWHAG, ZBTB16, ZBTB21, ZBTB7A, ZC3H12A, ZC3H15, ZCCHC14, ZFP91, ZMAT3, ZMIZ1, ZNF267, ZNF428
Column: 42003_2022_4298_MOESM8_ESM.xlsx-RGS5pCD36p-gene
Caption: b, Supplementary Data 3, 4. The dominant populations of cancer-related myofibroblasts and fibroblasts include RGS**5**  Supplementary Data 5

Genes (655): ABCA8, ABCC4, ABCC9, ABHD2, ABI3BP, ABL2, ACAN, ACOT7, ACTA2, ACTG2, ADAM28, ADAMDEC1, ADAMTS1, ADAMTS12, ADAMTS4, ADCY5, ADH1B, ADIRF, ADM, AFF4, AGT, AHR, AKAP1, AKAP12, ALDH1A3, ALYREF, ANAPC16, ANGPTL4, ANKRD28, ANLN, ANP32B, ANP32E, AOC3, APCDD1, APOD, APOLD1, ARHGAP10, ARHGAP11A, ARID4B, ARID5B, ARIH1, ARL5B, ARL6IP1, ASF1B, ASPM, ASPN, ATAD2, ATF4, ATP1A2, ATP1B1, ATP1B2, ATP1B3, AVPR1A, BACH1, BANF1, BASP1, BAZ1A, BCAM, BCL3, BCL6, BCLAF1, BIRC5, BMP2, BMP4, BTG1, BTG2, BUB1, BUB3, C11orf96, C12orf75, C1QTNF1, C1QTNF6, C1R, C1S, C3, CALM3, CALU, CAMTA1, CAP2, CASQ2, CBX3, CBX5, CBX7, CCDC107, CCDC3, CCDC34, CCDC80, CCDC88A, CCL2, CCL21, CCL22, CCN2, CCNA2, CCNB1, CCNB2, CCNL1, CD248, CD36, CD82, CD9, CDC42EP4, CDK1, CDK2, CDKN1A, CDKN2C, CDKN2D, CDKN3, CEBPB, CEBPD, CEMIP2, CENPE, CENPF, CENPK, CENPU, CEP55, CFD, CFL1, CHAF1A, CHD1, CHSY1, CISD1, CIT, CKAP2, CKAP2L, CKS1B, CKS2, CLEC11A, CLIC4, CLMN, CLMP, CLSPN, CNN1, COL12A1, COL14A1, COL1A1, COL1A2, COL3A1, COL4A1, COL4A2, COL4A5, COL5A1, COL5A2, COL6A1, COL6A2, COL6A3, COL8A1, COX4I2, COX8A, COXFA4, CPE, CPEB4, CPT1A, CREB3L1, CREB3L2, CREM, CRIM1, CRISPLD2, CRYAB, CSF1, CSRNP1, CSRP1, CTDSPL, CTSC, CTSK, CXCL1, CXCL12, CXCL14, CXCL2, CXCL8, CYCS, CYGB, DCN, DDIT4, DDX21, DDX3X, DEK, DEPDC1, DGKH, DHFR, DIAPH3, DLGAP5, DLL1, DMPK, DNAJA1, DNAJB1, DNAJB4, DNAJB9, DNAJC9, DNMT1, DNTTIP2, DPYSL3, DSTN, DUSP1, DUSP14, DUT, DYRK3, ECRG4, ECT2, EDIL3, EDNRB, EFEMP1, EFHD2, EGR1, EGR3, EIF5, ELL2, ELN, ELOC, EMP1, ENAH, EPB41L2, ERF, ETS1, ETS2, EZH2, F3, FABP4, FABP5, FAM107B, FAM111B, FANCI, FBLN1, FBLN5, FBXO32, FEN1, FHL1, FHL2, FILIP1, FKBP5, FLNA, FOS, FOSB, FOSL1, FOSL2, FOXM1, FOXO3, FRMD3, FRY, GABARAPL1, GADD45B, GAS7, GBP2, GEM, GGH, GJA1, GLIS2, GMNN, GPRIN3, GPX3, GSK3A, GTSE1, H2AZ1, H2AZ2, H4C3, HAPLN1, HAPSTR1, HBP1, HDGF, HELLS, HES1, HEXIM1, HIGD1B, HMGB1, HMGB2, HMGB3, HMGN1, HMGN2, HMMR, HNRNPA2B1, HNRNPA3, HNRNPAB, HNRNPC, HNRNPR, HSP90AA1, HSP90AB1, HSP90B1, HSPA1A, HSPA1B, HSPB1, HSPB6, HSPB8, HSPD1, HSPH1, ICAM1, ICMT, ID1, ID2, IER2, IER3, IGFBP2, IGFBP3, IGFBP5, IKBIP, IL1R1, IL6, IL7R, INHBA, INPP4B, IQGAP3, IRF2BP2, IRS2, ISLR, ITGA11, ITGA4, ITGA7, ITGA8, ITIH5, JADE1, JCHAIN, JMJD1C, JPH2, JUN, JUNB, KCNA5, KCNAB1, KDM6B, KIAA0040, KIF11, KIF13A, KIF1C, KIF20A, KIF20B, KIF23, KIF4A, KIFC1, KLF10, KLF2, KLF4, KLF6, KLF9, KLHL21, KNL1, KPNB1, KRAS, KREMEN1, LAMB1, LBH, LDHA, LGALS1, LGI4, LITAF, LMNA, LMNB1, LMO4, LMOD1, LOXL2, LPP, LRP1, LSM5, LSP1, LTBP1, LTBP2, LUM, MACROH2A1, MAD2L1, MAFF, MAFG, MAFK, MAP1LC3B, MAP2K3, MAP3K20, MAP3K7CL, MAPK6, MAPKAPK2, MAPRE2, MARCKSL1, MASP1, MASTL, MAT2A, MAZ, MBNL1, MCL1, MCM2, MCM3, MCM4, MCM6, MCM7, MDK, MELK, MEST, MFAP2, MFAP4, MGST3, MIDN, MKI67, MKNK2, MME, MMP2, MSRB3, MT-ND1, MT-ND2, MT-ND3, MT-ND4, MT-ND4L, MT-ND5, MT1A, MT1E, MT1M, MT1X, MT2A, MTHFD2, MTURN, MXI1, MYADM, MYH10, MYH11, MYL9, MYLIP, MYLK, MYOCD, NAMPT, NASP, NBL1, NCAM1, NCAPD2, NCAPG, NCOA7, NDC80, NEGR1, NET1, NEXN, NFATC2, NFE2L2, NFIB, NFIX, NFKB1, NFKBIZ, NIBAN1, NID2, NINJ1, NME1, NNMT, NOLC1, NPC2, NPNT, NR2F2, NR4A2, NR4A3, NRGN, NRIP2, NSD2, NSG1, NTN4, NTRK2, NTRK3, NUCB2, NUCKS1, NUDT4, NUP153, OLFML2A, OLFML3, P4HB, PALLD, PALM2AKAP2, PCLAF, PCNA, PCOLCE, PDE3A, PDGFD, PDGFRA, PDK4, PDLIM5, PDPN, PFKFB3, PFN1, PHF19, PHLDA2, PIMREG, PKM, PLAT, PLAU, PLLP, PLN, PLP2, PLPP1, PLPP3, PLXDC2, PMAIP1, PNP, PNPLA2, PNRC1, POGLUT3, POSTN, PPIA, PPIF, PPP1CB, PPP1R10, PPP1R12A, PPP1R12B, PPP1R12C, PPP1R15A, PPP1R15B, PPP2R5A, PRKDC, PRNP, PROCR, PRR11, PRSS23, PSIP1, PTGS2, PTN, PTPN1, PTTG1, RAD21, RAD51AP1, RAN, RANBP1, RARRES2, RBBP6, RBBP7, RBMX, RBPMS2, RCAN2, REL, RERGL, RGCC, RGS16, RHOB, RHOQ, ROCK1, RRM1, RRM2, RUNX1, S100A10, S100A13, S100A4, S100A6, SAE1, SAT1, SCARA3, SCARA5, SCCPDH, SDCBP, SEPTIN11, SERPINE1, SERPINF1, SERTAD1, SF1, SFPQ, SGO2, SHCBP1, SKA2, SLC25A44, SLC2A3, SLC38A2, SLC39A14, SLC3A2, SLC7A2, SLC7A5, SLIT3, SMC1A, SMC2, SMC4, SMIM3, SNRPD1, SNRPG, SOCS3, SOD2, SOD3, SORBS2, SORT1, SPARC, SPARCL1, SPC25, SPDL1, SPEN, SPON2, SPRY2, SPSB1, SQSTM1, SRL, SSRP1, ST3GAL1, STEAP4, STMN1, SULF1, SUN2, SUSD5, SVIL, SYNM, SYNPO, SYNPO2, SYTL2, TAGLN, TBC1D1, TCF19, TCF21, TCIM, TENT5A, TFDP1, TGFBI, TGFBR3, TGM2, THY1, TIMP1, TIMP3, TIPARP, TK1, TM4SF1, TMEM106C, TMEM119, TMEM158, TMEM176A, TMEM176B, TMEM38B, TMPO, TMSB10, TMSB15A, TNFAIP2, TNFAIP3, TNFSF10, TNS1, TOB2, TOP1, TOP2A, TOR1AIP1, TPM2, TPM3, TPX2, TRIOBP, TRPA1, TSC22D2, TSPYL2, TUBA1B, TUBA1C, TUBB, TUBB1, TUBB4B, TUBB6, TXNIP, TYMS, UACA, UBE2C, UBE2T, UGCG, USP1, UTRN, VCAN, VEZF1, WNT2B, WNT5A, YBX1, YBX3, YWHAG, YWHAH, ZBTB16, ZBTB21, ZC3H12A, ZC3HAV1, ZFAND5, ZFHX3, ZFP36, ZNF331, ZWILCH, ZWINT
Column: 42003_2022_4298_MOESM9_ESM.xlsx-Supplementary_Data5-Unnamed_0
Caption: myofibroblasts were then grouped into seven subpopulations (Supplementary Fig. 5a, b, c, Supplementary Data **6**)  Supplementary Data 6

Paper: PMC9719516 (part 2 of 3)
